Paper: PMC3320042
Gene lists read by software from the paper's tables and supplementary files (Rummagene). Names were converted to human gene symbols, whatever the organism studied; row order is not kept.

Column: NIHMS322232-supplement-1.pdf-0-ILC_Enriched
Caption: decline in lung function and lung immunopathology, were similar in immunocompetent and immunodeficient hosts (**Supplementary Fig. 1**)
Genes (36): ADA, ADRB2, AR, BCL11B, BMPR1A, CALCRL, CAV1, CD24, CDH5, CDKN1A, CSF1, CSF2, DPT, FGF7, FOSL2, GATA3, GPC3, HES1, IL2, IL6, IRS2, KLF4, KLF5, LIF, MYC, NFIB, NFKBIA, PPARG, PRKCQ, PROX1, PTGS2, RBPJ, SCGB1A1, SPARC, SPRY2, TGFB1

Column: NIHMS322232-supplement-1.pdf-0-Unnamed_0
Caption: decline in lung function and lung immunopathology, were similar in immunocompetent and immunodeficient hosts (**Supplementary Fig. 1**)
Genes (31): ALOX5, C1S, C3, CALCA, CCL11, CCR2, CCR4, CCR5, CD24, CFH, COTL1, CXCL1, CXCL2, CXCL3, HIF1A, IL33R, IL5, IL6, KDM6B, NFKBID, NFKBIZ, PENK, PPARG, PRDX1, RARRES2, RBPJ, SERPING1, SH2D1A, TGFB1, THBS1, TLR1

Column: NIHMS322232-supplement-1.pdf-0-Unnamed_1
Caption: decline in lung function and lung immunopathology, were similar in immunocompetent and immunodeficient hosts (**Supplementary Fig. 1**)
Genes (30): ALOX5, ARG1, C1S, C3, CALCA, CCL11, CCR2, CCR4, CCR5, CD24, CFH, CXCL1, CXCL2, CXCL3, GJA1, HIF1A, IL5, IL6, KDM6B, NFKBID, NFKBIZ, PLAUR, PPARG, PROS1, SERPING1, TGFB1, THBD, THBS1, TIMP3, TLR1

Column: NIHMS322232-supplement-1.pdf-0-Unnamed_2
Caption: decline in lung function and lung immunopathology, were similar in immunocompetent and immunodeficient hosts (**Supplementary Fig. 1**)
Genes (24): ALOX5, C1S, C3, CALCA, CCL11, CCR2, CCR4, CCR5, CD24, CFH, CXCL1, CXCL2, CXCL3, HIF1A, IL5, IL6, KDM6B, NFKBID, NFKBIZ, PPARG, SERPING1, TGFB1, THBS1, TLR1

Column: NIHMS322232-supplement-1.pdf-0-Unnamed_3
Caption: decline in lung function and lung immunopathology, were similar in immunocompetent and immunodeficient hosts (**Supplementary Fig. 1**)
Genes (18): BCL6, CD4, CD74, CXCR5, FCER1G, FYB1, HDAC9, HELLS, KLRK1, LTA, LTB, MYO1F, PLCG2, RAB27A, RORC, SKAP2, VAMP7, VAV1
